Gene lists read by software from the paper's tables and supplementary files (Rummagene). Names were converted to human gene symbols, whatever the organism studied; row order is not kept.

Genes (99): ADAM10, NRG1, EPS15, ATRX, ZNF331, MYH14, USP8, BPTF, FCRL4, ERCC5, FAT4, HDAC3, ARID4B, CBLB, TFG, MRTFA, KCNJ5, ZNF814, PRRX1, AHNAK, HCFC1, ARID1A, FGFR1, STRN, MLH3, CRLF2, TAOK2, CDH11, RBM5, ZNF384, CUX1, PCSK6, LRP1B, JAK3, HSP90AB1, UBR5, PTPRB, SOX2, RAP1GDS1, ATM, SPEN, CDKN2A, ZFHX3, ARAP3, KCNQ3, NIN, CIC, SMAD4, AR, RUNX1T1, POLE, APC, DDX3X, PER1, TXNIP, TGFBR2, BCL11A, ARFGEF1, PIK3CA, STIL, SPRR3, TRIO, SND1, ACVR2A, VIM, EBF1, KDM6A, CIITA, TP53, RNF43, TBL1XR1, ETV1, SMARCA4, CHD4, NTRK1, NFE2L2, SOS2, PTPRT, NUP214, PREX2, AKAP9, FN1, GNAS, FUBP1, KRAS, ERBB4, TAOK1, PLAG1, CLOCK, NAB2, NUMA1, SACS, PWWP2A, RAD23B, BCORL1, FANCD2, KAT6A, ARHGAP26, FBXO11
Column: 41467_2018_5190_MOESM4_ESM.xlsx-SupplementaryTable_VariantAllel-Unnamed_4
Caption: mutations or insertions/deletions (InDels), some of which showed a variable pattern of alteration (Fig. **2**)  Supplementary Data 2

Genes (303): NKX3-1, PHOX2B, TCF12, AJUBA, HMCN1, F5, EEF1A1, CDK8, PREX2, MSH2, PTCH1, ZBTB20, AMER1, PPP6C, GNA11, KIT, SEMG1, PRDM1, BLM, SMAD2, TRRAP, ZNF292, POT1, SPEN, AHNAK, NCOR1, FANCG, OR2Y1, ERCC4, CDKN2B, WT1, PIK3CA, DDR2, CCND2, NUGGC, FANCF, KDR, RPL5, MUC17, PIK3C2G, PTPN11, RET, IGF2, MAP3K13, LZTR1, FANCD2, CCDC102B, DAXX, PCDHB12, ATP2A2, CIC, FGFR4, FLT3, SEMG2, ATM, PLCG1, NOTCH3, JAK2, CDKN2A, IRS2, CNOT3, TRAF7, TP53BP1, GATAD1, EPHA3, RUNX1, NIPBL, ACVR1B, AXIN2, MYC, FOXL2, TSC1, SYNE1, MBD1, FAT1, CDK12, GNAQ, TRAPPC6B, FGFR1, SLIT2, VHL, POLE, ERBB4, PCDH18, PTEN, GPS2, MED12, USP9X, CBFB, GRB2, RBM10, ZMYM3, ERBB2, NF1, STK11, AKAP9, ROBO1, MYCN, CDKN1A, ARID1B, BRAF, HLA-A, NOTCH2, PPP2R1A, PIK3R1, KAT6A, MTOR, AOX1, ROBO2, ZNF770, ARID2, CD58, FAT2, ROS1, NPAS3, ACVR2A, SPOP, MAP2K2, PCBP1, TSC2, ELF3, ASXL1, EGFR, COL2A1, SETD2, ZFP36L1, ERBB3, BCOR, SOX9, CBLB, AXIN1, TCF7L2, FOXA2, BCL9L, PAX5, ZFP36L2, KEL, CD48, NUP210L, CT47B1, SF3B1, PALB2, PBRM1, FANCA, H3-5, HLA-C, MDM2, JUN, CUX1, MSH6, GRIN2A, AR, TGIF1, HRAS, HRNR, ATR, ADAM29, FGFR3, DOCK2, FOXA1, SMAD3, BUB1B, SUFU, MDM4, CYLD, KCNQ3, MEN1, FGFR2, EP300, ZNF750, TGFBR2, MAX, SETBP1, KDM6A, ASXL2, ZNF594, MED23, NOTCH4, KMT2C, NF2, ECT2L, GATA6, ESR1, XBP1, RB1, WBP1, EYS, PPM1B, CREBBP, GABRA6, BMPR2, AKT3, UBR5, PMS2, MAP2K1, ACAN, CTNNB1, ALK, PCDHA2, CDKN1B, HYDIN, FUBP1, POLQ, UBC, RAD51C, BCL11A, SOX2, CDX2, HNF4A, TET2, ERCC2, KEAP1, AKT2, MLLT11, COL6A3, NTRK2, CASP8, SMARCA4, KDM5C, IDH2, FANCE, ABL1, EHHADH, HDLBP, TBX3, CCNE1, BRCA1, RAD21, CDK4, MSH3, KRAS, CDC27, CHEK2, B2M, RAF1, EZH2, PTPRB, PIK3CB, RAC1, CTCF, GNAS, SMARCD1, PHF6, H3C2, IL4R, PRKAR1A, STAG2, NKX2-1, BAP1, QKI, FOXP1, ARID1A, MITF, PDGFRA, DICER1, SMAD4, U2AF1, SMO, FANCC, DNMT3A, TP53, APC, FAS, AFDN, FRYL, ATP1B4, PRDM2, HNF1A, TRPA1, H3-3B, RNF43, NRAS, ARID5B, MET, NFE2L2, AKT1, MYCL, ATRX, TLR4, TBL1XR1, H3-3A, IDH1, CDH1, LSAMP, KLF4, IKBKB, RHOA, MAP2K4, MLH1, BRCA2, CCND1, SMARCB1, NOTCH1, MAP3K1, GATA3, CDK6, ARHGAP35, KMT2D, HLA-B, CDKN2C, KLF6, FBXW7, TPTE2
Column: 41467_2018_5190_MOESM3_ESM.xlsx-Sheet1-Supplementary_Data_1_List_of_cancer_driver_genes_in_targeted_gene_sequencing
Caption: moderate to poor differentiation as expected from the clinical demographics of the disease (Table **1**)  Supplementary Data 1

Paper: PMC6065407
